Paper: PMC11402750
Source: Rummagene, which extracts columns of genes from supplementary tables. Genes are given as human symbols even where the study used another organism, and not in the table's order.

Column: main.nxml-Table_1-ID
Genes (8): C12orf57, C3, C4A, C5, C9, C2, C6, C7
